Gene lists read by software from the paper's tables and supplementary files (Rummagene). Names were converted to human gene symbols, whatever the organism studied; row order is not kept.

Genes (157): AADAT, ACAA1, ACAA2, ACADL, ACADM, ACADS, ACADVL, ACAT2, ACO2, ACOT2, ACOT8, ACOX1, ACSL1, ACSL4, ACSL5, ACSM3, ACSS1, ADH1C, ADH7, ADIPOR2, ADSL, ALAD, ALDH1A1, ALDH3A1, ALDH3A2, ALDH9A1, ALDOA, AOC3, APEX1, AQP7, AUH, BCKDHB, BLVRA, BMPR1B, BPHL, CA2, CA4, CA6, CBR1, CBR3, CD1D, CD36, CEL, CIDEA, CPOX, CPT1A, CPT2, CRAT, CRYZ, CYP1A1, CYP4A11, CYP4A22, D2HGDH, DECR1, DHCR24, DLD, DLST, ECH1, ECHS1, ECI1, ECI2, EHHADH, ELOVL5, ENO2, ENO3, EPHX1, ERP29, ETFDH, FABP1, FABP2, FASN, FH, FMO1, G0S2, GABARAPL1, GAD2, GAPDHS, GCDH, GLUL, GPD1, GPD2, GRHPR, GSTZ1, H2AZ1, HADH, HADHB, HAO2, HCCS, HIBCH, HMGCL, HMGCS1, HMGCS2, HPGD, HSD17B10, HSD17B11, HSD17B4, HSD17B7, HSDL2, HSP90AA1, HSPH1, IDH1, IDH3B, IDH3G, IDI1, IL4I1, INMT, KMT5A, LDHA, LGALS1, LTC4S, MAOA, MCEE, MDH1, MDH2, ME1, METAP1, MGLL, MIF, MIX23, MLYCD, NBN, NCAPH2, NSDHL, NTHL1, ODC1, OSTC, PCBD1, PDHA1, PDHB, PPARA, PRDX6, PSME1, PTPRG, PTS, RAP1GDS1, RDH11, RDH16, REEP6, RETSAT, S100A10, SDHA, SDHC, SDHD, SERINC1, SLC22A5, SMS, SUCLA2, SUCLG1, SUCLG2, TDO2, TP53INP2, UBE2L6, UGDH, UROD, UROS, VNN1, YWHAH
Column: 41467_2020_17882_MOESM4_ESM.xlsx-Supp_Fig_2b-HALLMARK_FATTY_ACID_METABOLISM

Genes (42): ACAA1, ACAA2, ACADL, ACADM, ACADS, ACADVL, ACO2, ACOX1, ADIPOR2, ALDOA, CAT, CD36, CIDEA, CPT1A, CPT2, CRAT, DECR1, DLD, ECH1, ECHS1, EHHADH, FABP1, FABP2, FABP4, GPD2, HADH, HADHB, HIBCH, HSD17B4, IDH1, IDH3G, LPL, LTC4S, MDH2, ME1, MGLL, PPARG, REEP6, RETSAT, SCP2, SDHC, SUCLG1
Column: 41467_2020_17882_MOESM4_ESM.xlsx-Supp_Fig_2b-Fatty_Acid_Metabolism

Genes (208): ABCB10, ACBD3, ACSL3, AIF1, AKAP1, ALDOC, ALG1, ARHGEF18, ARL4D, ASPNAT, ATP23, ATP5MC1, AURKAIP1, B4GALT2, BCCIP, BNIP3, BRCA2, BRMS1, BUB3, CALR, CBR1, CCSAP, CCT3, CD151, CD320, CDC45, CDC6, CDK1, CDK2, CERK, CFAP20, CHML, CHTF8, CLIC1, COG8, COMMD8, COMMD9, COPB2, CRELD2, CSNK1G1, CXXC1, DAXX, DEPDC7, DERL3, DGCR8, DHX9, DNAJA1, DNAJB11, DNTTIP1, DPM1, DTL, DTYMK, DUS3L, DUSP23, DVL2, E2F7, EIF4A3, EIF4EBP2, EIF4G1, EPX, EXO1, FARSA, FASN, FBXO16, FIRRM, FKBPL, FPGS, FUOM, GDF11, GINS3, GLYR1, GNA11, GPR183, GREP1, GTSE1, H2AC19, H3-3B, H3C12, H3C13, H4C15, H4C4, HLA-DMA, HSP90B1, HSPA5, HSPH1, IL17RA, ISG20L2, ISOC1, KIF11, KIF20B, KIF24, KIFC1, KITLG, KLHDC3, KLK3, LGR4, LMNB1, LRRC26, LRRC49, LRRC59, MARCKSL1, MAZ, MED31, METTL13, MICAL2, MKI67, MOGAT3, MRPL12, MRPS12, MRPS34, MRPS7, MRTO4, MS4A4A, MVK, MYL6, NCAPG, NCOA5, NDC80, NETO2, NFYB, NOC4L, NRARP, NUTF2, NXT2, ORMDL2, P2RY2, PDE4A, PDIA4, PGAP6, PI4K2A, PIH1D1, PIM2, PKMYT1, PLK2, POLE3, POLR2A, POLR2B, POLR2C, POLR3K, POMP, POP4, POP7, PRMT7, PSMC3, PSME3, PTBP1, PXMP2, QRICH1, RAB35, RBM19, RFC3, RFC5, RNF5, RNPS1, RPS26, SCD, SDF2L1, SEH1L, SF3A1, SF3B5, SFXN5, SIRT6, SKAP1, SKP2, SLC25A1, SLC25A10, SLC25A19, SLC29A1, SMARCD2, SNRPD1, SPAG5, SPN, SREBF1, SRSF2, SUPT4H1, SWSAP1, SYNCRIP, TAC1, TECR, THOC6, TIMM13, TIMM21, TK1, TLCD1, TNPO2, TRA2B, TREX1, TRIAP1, TRIM28, TRIP13, TUBB, TULP3, TXNDC17, TXNIP, TYMS, UBAP2L, UBE2C, UBL5, UHRF1, UNC93B1, UNG, UQCC4, UTP20, VPS25, YDJC, ZBTB40, ZBTB9, ZWINT
Column: 41467_2020_17882_MOESM4_ESM.xlsx-Supp_Fig_2c-HighOxPhos

Paper: PMC7426880
